Gene lists read by software from the paper's tables and supplementary files (Rummagene). Names were converted to human gene symbols, whatever the organism studied; row order is not kept.

Genes (664): AAK1, ACER3, ACIN1, ACSL4, ACTG1, ACTN1, ADAM10, ADD3, ADGRE2, ADGRG3, AGFG1, AGTPBP1, AIF1, AKAP13, ALOX5, ALOX5AP, ALPL, ANKRD11, ANKRD22, ANKRD34B, ANO10, ANP32A, ANP32B, ANPEP, ANXA1, ANXA3, ANXA5, APBB1IP, APLP2, APOBEC3A, APOBR, ARF1, ARFGAP3, ARG1, ARHGAP30, ARHGDIB, ARHGEF40, ARL6IP5, ARPC1B, ARPC3, ASAH1, ASPH, ATG2A, ATP11A, ATP11B, ATP13A3, ATP6V0D1, ATP6V1A, ATP6V1C1, AZI2, B2M, B3GNT5, BASP1, BATF, BAZ1A, BCL2A1, BCL6, BCLAF1, BIN2, BLOC1S1, BNIP2, BPI, BRD2, BRI3, BSG, BTG2, C1orf162, C3AR1, CALM1, CAMK1D, CAMKK2, CAPZB, CAST, CAT, CBL, CBX3, CCDC69, CCND3, CCR1, CD14, CD163, CD177, CD24, CD302, CD44, CD48, CD55, CD59, CD63, CD82, CD93, CDA, CDC123, CDC42EP3, CDC42SE1, CDK5RAP2, CDKN1B, CDV3, CEACAM1, CEACAM4, CEBPB, CEBPD, CEMIP2, CEP350, CERT1, CFD, CFL1, CHCHD7, CHD4, CHMP4B, CHPT1, CKAP4, CLEC12A, CLEC2B, CLEC4D, CLIP1, CLU, CMTM2, CNOT1, COPA, CORO1A, COX6A1, CPD, CPEB4, CPQ, CR1, CSAD, CSF2RA, CSF3R, CSGALNACT1, CSGALNACT2, CSNK1D, CSRNP1, CST3, CST7, CTSA, CTSC, CXCL16, CYBB, CYP1B1, CYSTM1, CYTH4, DAAM2, DDAH2, DDIT3, DDX21, DDX5, DGAT2, DHRS7, DICER1, DOCK2, DOK3, DPYD, DSC2, DSE, DYSF, E2F3, ECE1, EEF1A1, EHBP1L1, EIF1, EIF1B, EIF2AK2, EIF4H, EMB, EMILIN2, ENO1, ENTPD1, EPSTI1, ERGIC1, ERO1A, ETF1, ETS2, EVI2B, F5, FAM107B, FAM133B, FAM32A, FAM53C, FAR1, FAU, FBRS, FBXO9, FBXW2, FCAR, FCER1G, FCGR1A, FCGR2A, FCGR3A, FCGR3B, FCGRT, FCN1, FERMT3, FES, FGR, FKBP5, FLOT1, FLOT2, FOLR3, FOS, FTH1, FTL, FURIN, G0S2, G6PD, GADD45A, GALNT2, GAPDH, GAS7, GBP1, GBP5, GLT1D1, GMFG, GNAI2, GNAI3, GNAQ, GNB2, GNS, GOLGB1, GPCPD1, GRAMD1A, GRB2, GRINA, GRK6, GRN, GSN, GSTO1, GYG1, H2AC20, H2AC6, H2AZ2, H3-3A, H3-3B, H4C3, HCK, HCLS1, HERC5, HGF, HIF1A, HIPK3, HK3, HLA-A, HLA-C, HMGB2, HNRNPA2B1, HNRNPL, HNRNPM, HNRNPU, HP, HPGD, HRH2, HSP90AA1, HSPA1A, IDI1, IER2, IER3, IFI16, IFI30, IFI44L, IFI6, IFIT1, IFIT2, IFIT3, IFITM1, IFITM2, IFITM3, IKZF1, IL17RA, IL18R1, IL1R2, IL1RAP, IL1RN, IL4R, IMPA2, IMPDH1, IQGAP1, IQGAP2, IRAK3, IRS2, ISG15, ITGAM, ITGAX, ITGB1, ITGB2, ITM2B, JDP2, JMJD6, JUNB, KCNE1, KDM2A, KIAA0930, KIF1B, KLF13, KLF7, KPNA4, KREMEN1, LACTB, LAIR1, LAMTOR1, LAMTOR4, LCN2, LCP1, LDHA, LDLR, LGALS1, LGALS8, LILRA2, LILRA5, LILRA6, LILRB2, LILRB3, LPGAT1, LRG1, LRPAP1, LRRK2, LTA4H, LTF, LY6E, LY96, MACF1, MACROH2A1, MAN1A1, MAP2K2, MAP7D1, MAPK1, MAPK14, MCEMP1, MCTP2, MEF2A, METTL9, MFF, MGAM, MICU1, MKNK1, MKNK2, MLXIP, MMP25, MMP8, MMP9, MNDA, MPP1, MS4A4A, MS4A6A, MSL3, MSRB2, MT-ATP6, MT-ATP8, MT-CO1, MT-CO2, MT-CO3, MT-CYB, MT-ND1, MT-ND2, MT-ND3, MT-ND4, MT-ND4L, MT-ND5, MT2A, MTDH, MTF1, MX1, MYH9, MYL12A, MYL6, NABP1, NAIP, NAMPT, NBEAL2, NCF1, NCF4, NCKAP1L, NDUFB3, NDUFC2, NFIL3, NFKB1, NFKB2, NFKBIA, NFKBIZ, NIBAN1, NKG7, NLRC4, NOP10, NQO2, NR3C1, NUCB1, NUDT5, NUP214, OAZ1, OAZ2, OGFRL1, OLAH, OS9, OTUD1, PABPC1, PACSIN2, PADI4, PAG1, PAPSS1, PARK7, PCYT1A, PDZD8, PFKFB2, PFKFB3, PFN1, PGD, PGK1, PGLYRP1, PGS1, PHC2, PHF21A, PI3, PIM1, PIM3, PKM, PLAC8, PLAUR, PLBD1, PLCG2, PLEK, PLIN3, PLIN5, PLK3, PLSCR1, PNPLA8, POLR2J, POLR2L, POR, PPM1M, PPP1CB, PPP1R15A, PPT1, PRCP, PRELID1, PRKCD, PRMT2, PRP4K, PRRC2A, PRRC2C, PSAP, PSMB9, PTAFR, PTK2B, PTMA, PTPN1, PTPN12, PTPN2, PTPRE, PTPRJ, PYGL, QSOX1, RAB7A, RABGEF1, RACK1, RAD23B, RALGAPA2, RBM17, RBMS1, RBPJ, REL, RETN, RFLNB, RGL4, RGS2, RHOA, RILPL2, RIN3, RIOK3, RIPOR2, RNF10, RNF144B, RNF145, RNF213, ROCK1, RPL10, RPL11, RPL12, RPL13, RPL15, RPL18, RPL21, RPL22, RPL23, RPL23A, RPL24, RPL26, RPL27, RPL28, RPL3, RPL30, RPL31, RPL32, RPL34, RPL35, RPL35A, RPL37, RPL37A, RPL38, RPL39, RPL41, RPL5, RPL6, RPL7A, RPLP1, RPLP2, RPS12, RPS14, RPS15, RPS15A, RPS16, RPS18, RPS19, RPS2, RPS21, RPS23, RPS24, RPS25, RPS29, RPS3, RPS3A, RPS6KA1, RPS6KA3, RPS8, RRBP1, RSAD2, RSBN1, RSRC2, RTN4, S100A11, S100A4, S100A6, S100P, SAMD9L, SAMSN1, SAP18, SARAF, SAT1, SBNO2, SCPEP1, SELL, SEMA4A, SERBP1, SERF2, SERP1, SERPINA1, SERPINB1, SF1, SFPQ, SH3BGRL, SH3BGRL3, SH3BP5, SH3GLB1, SHISA5, SIGLEC10, SIRPA, SKAP2, SKP1, SLC11A1, SLC12A6, SLC12A9, SLC16A3, SLC25A24, SLC2A3, SLC31A2, SLC38A2, SLC43A2, SLC71A2, SLC8A1, SLC9D1, SLCO3A1, SLK, SLPI, SMAP2, SMARCA2, SMCHD1, SNX3, SOCS3, SOD2, SON, SORL1, SORT1, SOS2, SPI1, SPTLC2, SPTSSA, SRGN, SRRM2, STAT1, STK10, STK17B, STOM, STXBP2, SULT1B1, SVIP, SYAP1, SYK, SYNE1, TAGLN2, TALDO1, TAOK3, TBC1D14, TBCA, TBXAS1, TCF25, TES, TET2, TGOLN2, TIMP1, TKT, TLN1, TLR2, TLR8, TMED8, TMEM59, TMOD3, TMSB10, TNFAIP3, TNFAIP6, TNFSF10, TOB1, TPI1, TPM3, TPM4, TPST2, TPT1, TRA2B, TRIB1, TRIM22, TRIM25, TRIM8, TSPAN14, TSPO, TUBA1A, TUBA4A, TWF2, TXN, TXNIP, TYROBP, UBA52, UBAP1, UBE2H, UBE2J1, UGCG, UGP2, UPP1, UQCRB, USF2, USF3, VIM, VNN1, VPS35, VSIR, WASF2, WDR1, XAF1, XRN2, YBX1, YWHAH, ZDHHC19, ZDHHC20, ZEB2, ZFP36, ZNF106, ZNF438, ZYX
Column: 41591_2021_1576_MOESM5_ESM.xlsx-72_hours-Unnamed_11

Genes (271): ACTB, ACTR3, ADD3, ADTRP, ALOX5AP, ANXA1, ANXA2, AP2B1, APBB1IP, AQP3, AREG, ARF5, ARHGAP45, ARID4B, ARPC1B, ARPC3, ATP6V0E1, ATP6V1G1, B2M, BBX, BTG1, BTG2, BTN3A2, C14orf119, C16orf54, C1orf162, CALM1, CAPZA1, CAST, CBX3, CD2, CD3D, CD3E, CD3G, CD40LG, CD47, CD48, CD52, CD69, CD99, CDC42EP3, CFLAR, CHURC1, CIAO2B, CISH, CLDN5, CLEC2D, CMTM8, CNN2, CORO1A, CORO1B, COX6A1, CRIP1, CSK, CXCR4, CYBA, DDIT4, DDX24, DDX3Y, DDX5, DENND2D, DOCK8, DOK2, EEF1B2, EIF1AY, EIF4A2, ELOB, EMP3, EPSTI1, ERAP2, ETS1, EVL, EZR, FBL, FKBP11, FTH1, FYB1, FYN, GBP5, GIMAP1, GIMAP4, GIMAP7, GPR65, GSTK1, GYPC, GZMA, GZMK, H1-2, H1-3, H1-4, H2AC20, H4C3, HCST, HLA-A, HLA-B, HLA-C, HLA-DPA1, HLA-DPB1, HLA-F, HNRNPA1, HNRNPF, ICAM2, ID2, IFITM1, IFITM2, IFITM3, IL16, IL27RA, IL2RG, IL32, IL7R, INPP4B, ITM2A, ITM2B, JCHAIN, JUNB, KANSL1, KLF2, KLF6, KLRB1, KRTCAP2, LAT, LCK, LCP1, LDHA, LGALS1, LIMD2, LIMS1, LTB, LY6E, LYAR, LYSMD2, MARCKSL1, MBP, MGST3, MIF, MRPS6, MT-ATP6, MT-ATP8, MT-CO1, MT-CO2, MT-CO3, MT-CYB, MT-ND1, MT-ND2, MT-ND3, MT-ND4, MT-ND4L, MT-ND5, MT-ND6, MYB, MYL6, MYO1F, NCOR2, NDUFA13, NDUFB1, NDUFB2, NFKBIA, NHERF1, NMRK1, NOP10, NSG1, PCSK7, PDCD10, PFN1, PIM1, PLAAT4, PLCG2, PLIN2, PPDPF, PPP1CA, PRKCB, PRMT2, PSMA7, PSMB10, PSMB9, PSME1, PSME2, PTGES3, PTPRC, RAC2, RBMX, RHOF, RNASEK, RNASET2, RNF145, RPL10A, RPL13, RPL13A, RPL18A, RPL21, RPL23, RPL23A, RPL27, RPL27A, RPL3, RPL31, RPL35, RPL36A, RPL37, RPL37A, RPL38, RPL4, RPL6, RPL7, RPL8, RPL9, RPLP1, RPLP2, RPS10, RPS11, RPS12, RPS16, RPS18, RPS19, RPS2, RPS20, RPS21, RPS23, RPS26, RPS27, RPS27A, RPS29, RPS3A, RPS4X, RPS4Y1, RPS5, RPS6, RPS7, S100A10, S100A11, S100A4, S100A6, S100A8, S100A9, SEC61B, SERF2, SERINC5, SESN3, SH3BGRL3, SIT1, SKP1, SLFN5, SMDT1, SNU13, SNX6, SOCS1, SOCS3, SPCS1, SPCS2, SPN, SRSF11, STING1, STK17A, SUB1, TAGAP, TBC1D10C, TIGIT, TMEM50A, TMSB4X, TNFSF10, TOMM7, TPT1, TRAF3IP3, TSC22D3, TUBA4A, TXNIP, UBC, UCP2, UTY, VAMP8
Column: 41591_2021_1576_MOESM5_ESM.xlsx-72_hours-Unnamed_22

Genes (175): ADK, AFF3, AIM2, ANXA4, AREG, ARID4B, ARPC3, ATP6V1G1, B2M, BANK1, BCL11A, BIRC3, BLK, BLNK, BMP2K, BTN2A2, BTN3A2, CCR6, CD180, CD22, CD37, CD40, CD52, CD53, CD72, CD74, CD79A, CD79B, CDC40, CIAO2A, CIITA, CLEC2D, CRIP1, CTSH, CUL3, CYB561A3, DAPP1, DCK, DDX3Y, DEFA3, DRAM2, DUSP1, EAF2, EEF2, EIF1AY, EIF4A2, EVI2B, FAM3C, FAU, FCMR, FCRL1, GAPT, GNG7, H4C3, HLA-A, HLA-B, HLA-C, HLA-DMA, HLA-DMB, HLA-DOB, HLA-DPA1, HLA-DPB1, HLA-DQA1, HLA-DQA2, HLA-DQB1, HLA-DRA, HLA-DRB5, HLA-E, HNRNPA1, HSP90AB1, HVCN1, ID3, IER5, IFI44L, IFITM1, IFNGR2, IKZF3, IL2RG, IRAG2, ISG20, JCHAIN, JMJD1C, JUNB, KANSL1, KIAA0040, LBH, LIMD2, LTB, LTF, LUC7L3, LYL1, LYSMD2, LYZ, MARCKS, MARCKSL1, MBD4, MIF, MS4A1, MT-ATP8, MT-CYB, MT-ND2, MT-ND3, MT-ND5, MTSS1, NEMF, NFKB2, NIBAN3, ORAI2, PARP1, PDE7A, PHACTR1, PKIG, PLAC8, PLCG2, PLEKHO1, POU2F2, PPDPF, PPM1K, PRKCB, PRR13, PSMB10, PSMB8, PSMB9, PTPN6, QRSL1, RBM25, RCSD1, RGS2, RNASE6, RNASEH2B, RPL10, RPL13A, RPL28, RPL36A, RPL8, RPS10, RPS21, RPS26, RPS29, RPS4Y1, RUBCNL, S100A12, S100A4, S100A8, S100A9, SAT1, SCIMP, SELL, SIT1, SMIM14, SNX2, SNX22, SNX29, SP110, SPIB, STAP1, STX7, SWAP70, SYNGR2, SYPL1, TBC1D10C, TCF4, TCOF1, TLR10, TMSB4X, TRAF3IP3, TRIM38, TSPAN13, TSPAN3, TXNIP, UCP2, USP8, UTY, VPREB3, WSB1
Column: 41591_2021_1576_MOESM5_ESM.xlsx-72_hours-Unnamed_33

Genes (18): CD36, CLEC12A, CXCL8, FOS, GIMAP1, H2AJ, IFI27, IFI44L, IFITM1, IFITM3, IL1R2, NFKBIA, RPS4Y1, S100P, SAT1, SELL, TMEM176A, TMEM176B
Column: 41591_2021_1576_MOESM5_ESM.xlsx-72_hours-Unnamed_44

Genes (5): ACTG1, IFI27, IFITM1, MT-CO3, TNFSF10
Column: 41591_2021_1576_MOESM5_ESM.xlsx-72_hours-Unnamed_55

Genes (111): ABHD17A, ACTB, ACTG1, ANXA1, ANXA2, APOBEC3C, AREG, B2M, BTG1, CD160, CD52, CD81, CEBPD, CRIP1, CSK, CST7, CTSW, CX3CR1, CXCR4, DDX3Y, DUSP2, EFHD2, EIF1AY, EMP3, ETS1, EVL, FCRL6, FGFBP2, FGR, FKBP5, GZMB, GZMH, GZMM, H1-10, H1-3, H4C3, HLA-A, HLA-B, HLA-C, HLA-DPA1, HLA-DPB1, HLA-DRB1, HLA-DRB5, HNRNPA1, IFI6, IFITM1, IFITM2, IFITM3, IL32, ISG20, ITGB2, ITGB7, KIR2DL4, LAIR1, LAIR2, LGALS1, LY6E, MGAM, MT-ATP6, MT-ATP8, MT-CO1, MT-CO2, MT-CO3, MT-CYB, MT-ND1, MT-ND2, MT-ND3, MT-ND4, MT-ND4L, MT-ND5, MT-ND6, MYO1G, MYOM2, NKG7, PCSK7, PLAAT4, PLAC8, PLCG2, PLEK, PSMB10, PSMB9, PSME2, RAP1B, RPL28, RPL31, RPL36A, RPL37A, RPL38, RPS21, RPS26, RPS27, RPS29, RPS4Y1, S100A11, S100A4, S100A6, SELL, SERPINB9, SH3BGRL3, SMAP2, SOCS1, SSBP3, TAGLN2, TAP1, TMA7, TMSB10, TNFRSF18, TPT1, UBB, UCP2, VIM
Column: 41591_2021_1576_MOESM5_ESM.xlsx-72_hours-Unnamed_66

Genes (24): B2M, CRIP1, EMP3, H1-3, HLA-C, IFITM1, MT-ATP6, MT-CO1, MT-CO2, MT-CO3, MT-CYB, MT-ND3, MT-ND5, PLCG2, RPLP1, RPLP2, RPS10, RPS19, RPS21, RPS26, RPS29, RPS6, RPS8, S100A6
Column: 41591_2021_1576_MOESM5_ESM.xlsx-72_hours-Unnamed_77

Genes (203): ABHD17A, ACAP1, ACTB, ACTN4, ACTR2, ACTR3, ADRB2, AKAP13, AKNA, ANXA1, APMAP, APOBEC3G, ARHGAP30, ARHGAP45, ARHGDIA, ARPC5L, BIN2, BRD4, BTN3A2, CALM1, CAP1, CCL3L1, CCL4, CCL4L2, CCL5, CD160, CD247, CD3G, CD74, CD81, CD8A, CDV3, CEP78, CFLAR, CLEC2B, CMC1, CORO1A, CSK, CSNK1G2, CST7, CTSC, CX3CR1, CYBA, CYRIB, DDX5, DGKZ, DNAJC1, EEF1B2, EIF1AY, EMP3, EOMES, EZR, FCGR3A, FMNL1, FUS, FXYD5, FYN, GIMAP7, GNAI2, GNAS, GUK1, GZMA, GZMH, GZMK, GZMM, HLA-B, HLA-C, HLA-DPA1, HLA-DPB1, HLA-DRA, HLA-DRB5, HLA-E, HLA-F, HNRNPC, IER2, IFITM1, IKZF3, IL2RB, IL32, IL7R, IQGAP2, ITGAL, ITGB2, ITM2A, JCHAIN, KDM5A, KLF6, KLRD1, KLRF1, KLRG1, LCK, LCP1, LEF1, LIMD2, LPAR6, LPCAT1, LSP1, LTB, LYAR, LYST, MAL, MBP, MLLT6, MSN, MT-CO2, MT-ND3, MYO1F, NCOR2, NHERF1, NKG7, NUCKS1, OAZ1, OPTN, PCSK7, PIP4K2A, PKN1, PLAAT3, PLCG2, PLEK, PLEKHF1, PPP1CA, PPP2R5C, PRDX2, PRKCB, PRPF38B, PTGDR, PTMS, PTP4A2, PTPN6, PTPRC, PYHIN1, RAB27A, RAB29, RACK1, RCSD1, RHOG, RNF213, RORA, RPL10, RPL12, RPL13, RPL14, RPL18, RPL18A, RPL22, RPL26, RPL29, RPL32, RPL34, RPL36A, RPLP1, RPS12, RPS13, RPS18, RPS19, RPS23, RPS4Y1, RPS5, RPS8, RPS9, RUNX3, S100A8, S100B, SELL, SF3B1, SH2D1A, SIGIRR, SLAMF7, SNRNP200, SOCS1, SOCS3, SON, SRRM2, STK10, STK17A, STOM, SUN2, SYNE1, SYNE2, SYTL3, TAGAP, TBC1D10C, TCF25, TLN1, TNFRSF1B, TNFRSF4, TPT1, TSEN54, TUBA4A, TXNIP, UBALD2, UBC, UBE2Q1, URI1, UTRN, UTS2, WIPF1, WNK1, XCL2, ZBTB38, ZBTB7A, ZEB2, ZFP36L2
Column: 41591_2021_1576_MOESM5_ESM.xlsx-7_days-Unnamed_0

Genes (221): ABCA1, ACTB, ADAM8, AIM2, AKIRIN2, ANKRD44, ANP32A, ANXA3, APBB1IP, APLP2, APOBR, ARHGAP30, ATP5F1E, ATP6V1B2, BCL2A1, BLOC1S1, BRI3, BTG1, C1orf56, C3AR1, CAB39, CARD16, CCR1, CD14, CD177, CD300A, CD44, CD46, CD48, CD53, CD55, CD63, CFD, CLEC12A, CLEC4D, CLEC7A, CMTM2, CORO1A, CR1, CSGALNACT1, CSGALNACT2, CST7, CSTB, CTSD, CXCL16, CYP1B1, CYP27A1, CYP4F3, CYSTM1, DDAH2, DSC2, DUT, DYSF, ECE1, EFHD2, EMILIN2, EMP3, ENO1, ERO1A, F5, FCER1G, FCGR1A, FCGR3A, FKBP5, FLOT1, FOLR3, FOS, FRAT2, FTH1, FYB1, G0S2, GADD45B, GK, GNG5, GRAMD1A, GRN, GYG1, H2AZ1, HERC5, HLA-C, HRH2, HSH2D, HSPA1A, IFI16, IFI6, IFIT1, IFIT2, IFIT3, IFITM3, IL18R1, IL1RAP, IL2RG, ISG15, ISG20, ITGAM, ITGAX, ITGB2, JAML, JCHAIN, JUNB, KLF13, KREMEN1, LDHA, LGALS1, LILRA2, LMNB1, LRG1, LRPAP1, LST1, LTA4H, LTB, LY6E, MAP1LC3B, MAP2K6, MCEMP1, METRNL, METTL9, MGAT1, MT-ND2, MT2A, MX1, MX2, MYD88, MYH9, NAIP, NARF, NDUFC2, NIBAN1, NLRC4, NPEPPS, NPL, OGFRL1, OS9, PECAM1, PGS1, PHC2, PHF21A, PI3, PLAC8, PLK3, PLP2, PLSCR1, POR, PRCP, PRKCD, PSTPIP2, PTGS2, PTPRE, PTPRJ, PYGL, RAB32, RABAC1, RAD23B, REEP5, RESF1, RFLNB, RICTOR, RIGI, RNF13, RNF149, RNF213, RPL26, RPL28, RPLP1, RPS16, RPS18, RPS26, RSAD2, S100A11, S100A12, S100A4, S100A6, S100A8, S1PR4, SAMHD1, SAMSN1, SBNO2, SEC14L1, SERPINA1, SERPINB1, SH3BP5, SH3GLB1, SLC11A1, SLC12A9, SLCO3A1, SMAP2, SMCHD1, SNX3, SOCS3, SPTSSA, SSR4, STK10, STX10, STXBP2, SULT1A1, TAGLN2, TIMP1, TLN1, TLR5, TMEM154, TMSB4X, TNFAIP2, TPM4, TPT1, TRIB1, TRIM22, TSPO, TYMP, UBN1, UPP1, VASP, VNN1, WLS, WSB1, XAF1, XRN2, ZC3HAV1, ZCCHC2, ZDHHC19, ZDHHC20, ZYX
Column: 41591_2021_1576_MOESM5_ESM.xlsx-7_days-Unnamed_7

Genes (67): AGTRAP, ANXA2, ARID5B, ARPC1B, BASP1, C1orf56, CCNI, CEBPD, CFD, CMTM8, CRIP1, CSF3R, CSTB, CYBA, DDX24, EIF1AY, ERAP2, FCER1G, FCGR3B, FPR1, FYN, H4C3, HLA-B, HLA-C, HNRNPC, HSP90AA1, IFI6, IFITM2, IFITM3, IL1R2, IL32, ITGB1, JCHAIN, KLF2, KLF6, LRRC75A, MNDA, MT-ATP6, MT-CO1, MT-CO2, MT-CO3, MT-CYB, MT-ND2, MT-ND3, MT-ND5, MZB1, NCF1, NUCKS1, PLCG2, RPS10, RPS26, RPS4X, RPS4Y1, S100A11, S100A12, S100A6, S100P, SERPINA1, SIRAL2, SPI1, SRGN, STXBP2, TAGAP, TSC22D3, TYROBP, XAF1, ZFP36L2
Column: 41591_2021_1576_MOESM5_ESM.xlsx-7_days-Unnamed_14

Genes (1238): AAK1, ABCE1, ABHD5, ABRACL, ABTB1, ACADM, ACAP2, ACBD3, ACIN1, ACSL1, ACTB, ACTG1, ACTN1, ACTR2, ADAM28, ADD1, ADK, ADM, ADNP, ADTRP, AFF3, AFF4, AFTPH, AGPAT5, AGTRAP, AHNAK, AIDA, AIF1, AKAP11, AKAP13, AKAP9, ALOX5AP, ALPL, ANKRD11, ANKRD12, ANKRD13A, ANKRD44, ANKRD49, ANP32E, ANPEP, ANXA1, ANXA3, AOAH, AP3B1, APOBEC3A, APPL1, APRT, AQP3, AQP9, ARGLU1, ARHGAP24, ARHGAP5, ARHGAP9, ARHGDIB, ARID1B, ARID4A, ARID4B, ARL4C, ARPC1B, ARRB2, ASH1L, ATF7IP, ATM, ATP10D, ATP2B1, ATP5F1E, ATP5MC3, ATP5MF, ATP5MG, ATP5MJ, ATP5MK, ATP6V0B, ATP6V0E1, ATP6V1G1, ATRX, ATXN7L3B, AURKAIP1, B2M, BACE2, BACH2, BANK1, BATF, BAZ1B, BAZ2A, BBLN, BBX, BCL10, BCL11A, BCL2, BCL2A1, BCL7A, BCLAF1, BDP1, BEND5, BEX3, BID, BIN2, BIRC3, BIRC5, BLK, BLNK, BLOC1S1, BLOC1S2, BLOC1S6, BMP2K, BOD1L1, BOLA3, BPTF, BRD2, BRD4, BRD7, BRI3, BSG, BST1, BST2, BTG1, BTG2, BTK, BTLA, BTN2A2, C11orf24, C11orf58, C12orf57, C12orf75, C1orf56, C3AR1, C5AR1, CALHM6, CALM3, CALR, CAMK1D, CAMK2D, CARD16, CARD19, CAST, CBX5, CCDC167, CCDC186, CCDC191, CCDC32, CCDC50, CCDC6, CCDC82, CCDC91, CCL5, CCND2, CCNG2, CCNI, CCR6, CD14, CD177, CD180, CD19, CD2, CD200, CD22, CD24, CD247, CD27, CD2AP, CD300A, CD320, CD37, CD3D, CD3E, CD3G, CD4, CD40, CD48, CD52, CD6, CD63, CD7, CD72, CD74, CD79A, CD79B, CD8B, CD99, CDA, CDC40, CDC42SE1, CDCA7L, CDK13, CDKN1B, CDV3, CEACAM3, CEBPB, CEBPD, CEBPZ, CENPC, CENPW, CEP170, CEP290, CEP350, CFAP97, CFD, CFL1, CFP, CGGBP1, CHD1, CHD2, CHD4, CHD6, CHD7, CHD8, CHD9, CIAO2A, CIITA, CIRBP, CISH, CITED4, CKLF, CLDN5, CLEC2B, CLEC2D, CLEC4E, CLEC7A, CLIC1, CLINT1, CLMB, CLU, CMTM2, CMTM3, CNOT4, CNOT6L, CNOT7, CNR2, CNTRL, COBLL1, COL19A1, COPE, COPS9, CORO1A, CORO1B, COTL1, COX5A, COX5B, COX6A1, COX6B1, COX6C, COX7A2, COX7B, COX8A, COXFA4, CPNE1, CPPED1, CPQ, CRELD2, CRISPLD2, CSDE1, CSF3R, CSNK1G3, CSNK2A1, CST3, CST7, CSTA, CSTB, CTCF, CTR9, CTSA, CTSC, CTSD, CTSS, CTSW, CTSZ, CUL3, CUTA, CWC22, CXCL16, CXCR2, CXCR4, CXCR5, CXXC5, CYB561A3, CYBB, CYCS, CYP1B1, CYP27A1, CYSLTR1, CYSTM1, CYTH1, CYTIP, DAD1, DAPP1, DCK, DDX17, DDX18, DDX21, DDX24, DDX27, DDX42, DDX46, DDX5, DDX6, DEFA3, DEK, DENND4A, DERL3, DGKD, DHX36, DMTF1, DMXL1, DNAJB14, DNAJC10, DNAJC21, DOCK10, DOCK2, DOCK8, DOK2, DRAM2, DUSP1, DUT, DYNC1H1, DYSF, E2F5, EBF1, EEA1, EEF2, EFCAB14, EFHD2, EIF1AY, EIF1B, EIF2AK1, EIF3A, EIF3K, EIF4A2, EIF4B, EIF4G2, EIF5A, ELF1, ELOB, ELOVL5, EML4, ENO1, EP300, EPB41, EPC1, EPRS1, EPS15, ERAP2, ESF1, ETS2, EVI2B, EZR, FAABTP, FABP5, FADS3, FAM107B, FAM13B, FAM177B, FAM204A, FAM3C, FAM43A, FAM89B, FBXW11, FCER1G, FCER2, FCGR2A, FCGR2B, FCGR3B, FCHSD2, FCMR, FCN1, FCRL1, FCRL2, FCRL3, FCRLA, FFAR2, FGD2, FKBP11, FKBP1A, FKBP2, FLOT1, FLT3LG, FNBP1, FNBP4, FOS, FOXN3, FOXO1, FOXP1, FPR1, FRAT2, FTH1, FTL, FUS, FXYD5, FYB1, G0S2, G3BP1, G3BP2, GAPDH, GAPT, GATAD1, GBP2, GCA, GCC2, GGA2, GGNBP2, GIMAP1, GIMAP4, GIMAP7, GINS2, GLIPR2, GLO1, GLRX, GLS, GLUL, GMFG, GNB5, GNG5, GNG7, GNLY, GOLGA4, GOLGB1, GPATCH11, GPATCH8, GPBP1, GPR171, GPR18, GRAMD1A, GRB2, GRINA, GRK3, GRN, GSAP, GSTK1, GTF2I, GUCD1, GUK1, GYG1, GYPC, GZMA, GZMB, GZMH, GZMK, GZMM, H1-4, H2AJ, H2AZ1, H2AZ2, H3-3A, H4C3, HADHA, HCST, HDAC9, HECTD1, HHEX, HINT1, HLA-A, HLA-B, HLA-DMA, HLA-DMB, HLA-DOA, HLA-DOB, HLA-DPA1, HLA-DPB1, HLA-DQA1, HLA-DQA2, HLA-DQB1, HLA-DRA, HLA-DRB1, HLA-DRB5, HMGB2, HMGN1, HNRNPA0, HNRNPA1, HNRNPD, HNRNPDL, HNRNPH1, HNRNPK, HNRNPU, HP, HP1BP3, HPGD, HRH2, HSP90AB1, HSPA1A, HSPA4, HSPA8, HSPB1, HSPE1, HVCN1, ICAM3, ICE2, ID2, ID3, IER3, IER5, IFI16, IFI6, IFIH1, IFITM2, IFITM3, IFNAR1, IFT57, IGSF6, IK, IKZF1, IKZF3, IL17RA, IL1R2, IL32, IL4R, IL7R, INPP5D, IRAG2, IRF2, IRF8, ITFG2, ITGA4, ITGAM, ITGAX, ITGB2, ITM2A, ITM2B, ITPR1, ITPR2, ITSN2, IWS1, JADE2, JAK1, JAML, JCHAIN, JMJD1C, JPT1, JUN, JUNB, JUND, KDM5A, KHDRBS1, KIAA0040, KIF20B, KLF13, KLRB1, KMO, KMT2A, KMT2C, KMT2E, KMT5B, KPNB1, KRCC1, KTN1, LAMTOR4, LAPTM5, LARS1, LAT, LBH, LCK, LDHA, LDHB, LDLRAP1, LEF1, LEPROTL1, LGALS1, LGALS3, LILRA2, LILRA5, LILRB1, LILRB3, LIMD2, LITAF, LMAN2, LMBRD1, LNPEP, LPAR6, LPGAT1, LRG1, LRPPRC, LRRC25, LRRC75A, LSM10, LSM14A, LST1, LUC7L3, LY6E, LY86, LY96, LYL1, LYN, LYST, LYZ, MACF1, MAF, MAL, MALT1, MAN1A2, MANF, MAP3K1, MAP4, MAP4K4, MAPKAP1, MARCKS, MARF1, MAT2B, MATK, MBD2, MBD4, MBNL1, MBOAT7, MCEMP1, MDM4, MEF2A, MEF2C, METTL9, MGAT4A, MGME1, MIA3, MICAL3, MIDEAS, MIS18BP1, MMP25, MMP9, MNDA, MORC3, MPHOSPH10, MPHOSPH8, MS4A1, MS4A6A, MSN, MSRB1, MSRB2, MT-ND4L, MT-ND6, MT1E, MT1X, MT2A, MTF2, MTPN, MTRFR, MTSS1, MVP, MXD1, MYCBP2, MYDGF, MYL12A, MYL12B, MYL6, MYO1F, MZB1, N4BP2L2, NAIP, NAMPT, NANS, NAP1L1, NCF2, NCF4, NCOA3, NCOR1, NCOR2, NDFIP1, NDUFA11, NDUFA12, NDUFA13, NDUFB11, NDUFB2, NDUFB3, NDUFB4, NDUFB6, NDUFB8, NDUFC2, NDUFS5, NDUFS6, NDUFV2, NEDD8, NEMF, NFE2, NFKB2, NFKBIA, NGLY1, NIBAN1, NIBAN3, NICOL1, NIFK, NIN, NINJ1, NIPBL, NKG7, NKTR, NOC3L, NONO, NOP10, NOSIP, NPAT, NPDC1, NPL, NR3C1, NRGN, NRIP1, NSD1, NSD3, NT5C, NT5C3A, NUAK2, NUB1, NUCB2, NUCKS1, NUCLEOLIN, NUFIP2, NUP214, OAZ1, ODC1, OFD1, OGA, ORAI2, ORM1, ORMDL1, OSBPL10, OXNAD1, P2RX5, P2RY10, P2RY14, PABPC1, PACS1, PADI2, PAFAH1B1, PAK2, PAPOLA, PARP1, PARP14, PARP15, PARVB, PAWR, PAX5, PCDH9, PCF11, PCLAF, PCM1, PCMTD1, PCNA, PDCD4, PDCD6IP, PDE4B, PDE7A, PDLIM1, PF4, PFN1, PGAM1, PGD, PGK1, PGS1, PHACTR1, PHACTR4, PHC2, PHF14, PHF19, PHF3, PHF6, PHIP, PHKB, PHKG1, PI3, PIAS1, PIK3R1, PILRA, PIM1, PIM2, PJA2, PKIG, PKM, PLAAT4, PLAUR, PLBD1, PLEKHA2, PLEKHF2, PLEKHO1, PLPP5, PMEPA1, PNISR, PNN, PNOC, PNPLA8, PNRC1, PNRC2, POLR2B, POLR2L, POU2AF1, POU2F2, PPA1, PPBP, PPIB, PPIG, PPIL4, PPIP5K2, PPM1K, PPP1CC, PPP1R10, PPP1R14A, PPP2R2A, PPP3CA, PPP4R3A, PRDM1, PRDM2, PRDX1, PRDX2, PRDX5, PRDX6, PRELID1, PRF1, PRH1, PRKCB, PRKD3, PRKDC, PROK2, PRP4K, PRPF38B, PRPF40A, PRRC2B, PRRC2C, PSIP1, PSMA2, PSMB2, PSMB3, PSMC5, PSME2, PTBP3, PTGER2, PTPN1, PTPN6, PTPRC, PTTG1, PUM1, PWP1, PXK, PYCARD, PYGL, QPCT, QRSL1, R3HDM2, RAB14, RAB27A, RAB30, RAB32, RAB5IF, RAB8B, RABAC1, RABEP1, RABEP2, RAC2, RAD21, RAD23A, RALGPS2, RASSF3, RB1, RB1CC1, RBM25, RBM26, RBM3, RBM39, RBM5, RBMX, RCN2, RCSD1, REL, RERE, RESF1, RFC1, RFLNB, RFX5, RGCC, RGL4, RGS10, RGS2, RHOG, RHOQ, RIC3, RIOK3, RIPOR2, RNASE6, RNASEH2B, RNF149, RNF19A, RNF216, RNMT, ROCK1, RP9, RPAP3, RPL13A, RPL23, RPL27A, RPL36AL, RPL39, RPL7L1, RPL8, RPLP0, RPS11, RPS12, RPS17, RPS20, RPS26, RPS27, RPS27L, RPS29, RPS4X, RPS8, RRAS2, RRM2, RSF1, RSRC2, RSRP1, RTN3, RUBCNL, S100A10, S100A11, S100A12, S100A4, S100A6, S100A8, S100A9, S100P, SAFB, SAMD9, SAMD9L, SAMHD1, SAMSN1, SARAF, SAT1, SAV1, SCAF11, SCAF4, SCIMP, SDAD1, SDCBP, SDF2L1, SEC11C, SEC31A, SEC61G, SEC62, SECISBP2, SEL1L3, SELENOF, SELENOW, SELPLG, SENP6, SERBP1, SERF2, SERP1, SERPINA1, SERPINB1, SESTD1, SET, SETBP1, SETD2, SETX, SF1, SF3B1, SF3B2, SFPQ, SH3BGRL, SH3BGRL3, SH3BP5, SHOC2, SHPRH, SIGIRR, SIGLEC14, SIK3, SINHCAF, SIPA1L1, SKAP2, SLC11A1, SLC16A3, SLC25A36, SLC25A37, SLC2A3, SLC38A1, SLC39A10, SLCO3A1, SLPI, SLTM, SMAP2, SMARCA5, SMARCB1, SMARCC1, SMARCE1, SMC1A, SMC3, SMC5, SMC6, SMCHD1, SMIM14, SNRPD2, SNRPG, SNW1, SNX2, SNX22, SNX29, SNX3, SNX9, SOCS3, SOD1, SOD2, SON, SORL1, SOWAHD, SP100, SP110, SP140, SP140L, SPCS3, SPEN, SPI1, SPIB, SPINT2, SPN, SPOCK2, SRGN, SRM, SRRM1, SRRM2, SRSF11, SRSF5, SSBP2, SSR2, SSR3, SSR4, ST3GAL5, ST6GAL1, STAG2, STAG3, STAP1, STARD7, STEAP4, STIM2, STING1, STK17A, STK4, STMN1, STOM, STRBP, STX11, STX7, STXBP2, SUB1, SUPT16H, SUZ12, SWAP70, SYF2, SYK, SYNGR2, SYNRG, SYPL1, TACC3, TAF15, TAF1D, TAF3, TAF7, TAGAP, TALDO1, TANK, TAOK3, TAPT1, TASL, TASOR, TAX1BP1, TBC1D22A, TBC1D5, TBL1XR1, TCEA1, TCF25, TCF3, TCF4, TCF7, TCL1A, TECR, TERF2IP, TES, TFAM, TFEB, TGFBR2, TGOLN2, THAP12, THAP5, THOC2, THRAP3, TIMP1, TIMP2, TK1, TLE1, TLE4, TLE5, TLK1, TLK2, TLN1, TLR10, TMA7, TMBIM6, TMED8, TMEM131L, TMEM134, TMEM154, TMEM156, TMEM243, TMEM258, TMEM50A, TMEM59, TMEM91, TMF1, TMIGD2, TMPO, TMSB10, TMSB4X, TMT1A, TNFAIP8, TNFRSF13B, TNFRSF13C, TNFRSF1A, TNFRSF4, TNRC6B, TOP2B, TPD52, TPI1, TPM3, TPR, TPT1, TRABD, TRAF5, TRAT1, TRIB1, TRIM38, TRIM44, TRIM56, TRMT10C, TSC22D3, TSC22D4, TSHZ2, TSPAN13, TSPAN3, TSPAN33, TSPO, TTC14, TTC17, TTC3, TUBA1B, TUBA1C, TUBA4A, TUBB4B, TULP4, TUT4, TXLNG, TXN, TXNIP, TYMP, TYMS, TYROBP, U2SURP, UBALD2, UBE2E2, UBE2G2, UBE2I, UBE2S, UBE3A, UBL5, UBTF, UBXN4, UCP2, UFD1, UNC93B1, UPF2, UPF3A, UPP1, UQCR10, UQCR11, UQCRB, UQCRH, UQCRQ, URI1, USF3, USP12, USP16, USP34, USP47, USP6NL, USP7, USP8, UTP6, UTRN, UVRAG, VAV3, VEGFB, VHL, VIM, VMP1, VNN2, VPREB3, VPS13C, VPS35, VPS4B, VSIR, WAC, WAPL, WASF2, WASHC4, WBP11, WDFY4, WDR11, WEE1, WSB1, XBP1, XPC, XPO1, XRN1, YBX3, YPEL3, YTHDC1, YWHAZ, YY1, ZAP70, ZBTB20, ZBTB24, ZBTB7A, ZC3H13, ZC3H6, ZCCHC10, ZCCHC7, ZDHHC19, ZFAND6, ZFP36L1, ZFP36L2, ZFR, ZNF107, ZNF148, ZNF217, ZNF22, ZNF24, ZNF292, ZNF318, ZNF33A, ZNF431, ZNF451, ZNF626, ZNF638, ZNF644, ZNF652, ZNF721, ZNF830, ZNF92, ZRANB2, ZYX
Column: 41591_2021_1576_MOESM5_ESM.xlsx-7_days-Unnamed_21

Genes (17): CCL4L2, CEP78, DDX3Y, EIF1AY, GNLY, HLA-C, HLA-DPB1, HLA-DRB5, JCHAIN, MYOM2, RPL27A, RPS26, RPS4X, RPS4Y1, TIMP1, TMSB4X, UTS2
Column: 41591_2021_1576_MOESM5_ESM.xlsx-7_days-Unnamed_42

Paper: PMC8799469 (part 2 of 2)
